Paper: PMC10361375
Source: Rummagene, which extracts columns of genes from supplementary tables. Genes are given as human symbols even where the study used another organism, and not in the table's order.

Column: mmc2.xls-AsPC-NC_vs_AsPC-Si_DEG_final_xl-_ID
Caption: Multimedia component 2
Genes (228): ACE ACSBG1 ADAMTS6 AKR7L ALG11 ALPK3 AMIGO3 AMT ANG APLP1 APOBEC3G ARHGAP11B ARHGEF18 ARPC4-TTLL3 ARTN ATF3 ATP1A3 ATP6V1C2 ATP6V1E2 ATXN7 B3GALT9 B3GAT2 BATF BCL2 BCL2L2-PABPN1 BEST1 BEST3 BIVM BIVM-ERCC5 C1QTNF5 CACNA1A CACNA2D2 CASP7 CASS4 CATSPER1 CCDC74A CCNB3 CDK18 CELF2 CNGA1 CORO2B CTXN1 DEGS2 DIABLO DOCK3 DYRK4 ECM2 EFEMP2 ENO2 ERCC5 ESPNL F8A3 FAM227B FAM241B FAM47E-STBD1 FAM53A FBXL22 FKRP FOXA3 FOXD2 FTCDNL1 GAB3 GAL3ST4 GASK1A GGACT GIPR GNRH1 GPR146 GPR176 GVQW3 H2BC6 H3C6 HIC1 HNF4G HOXA9 HOXB9 HOXC12 HOXC6 HSH2D HSPE1-MOB4 HTD2 HYPK IER5L IFFO1 IFI30 IFITM10 IFT56 IL11RA IL1RAPL2 ILDR2 INTU ISY1-RAB43 JCAD KANK1 KCNIP2 KLF2 KLHDC1 KLK5 KLRC3 KLRK1 KMO KPTN KRT20 LAT LIMD2 LIMS3 LOC112694756 LOC128125816 LPAR1 LZTFL1 MAP3K9 MB MBNL3 MDH1B MFAP2 MFRP MINAR1 MMP1 MPND MPP7 MSS51 NBPF14 NDUFAF8 NEBL NEIL1 NICOL1 NPHP3 NPIPA2 NPIPB12 NUAK2 NXPH4 PADI3 PCDHGA10 PCDHGA11 PCDHGA12 PCDHGA7 PCDHGB3 PCDHGB7 PCDHGC5 PCNX2 PDE3A PELI2 PEX39 PHOSPHO2 PIK3R2 PIWIL1 PLEKHF1 PLK5 PODXL PRAF2 PRKRA PRR22 PTGDR2 PTP4A1 RAB38 RAB6B RAG1 RAMACL RBP4 RDM1 REEP6 RGL1 RGL4 RGPD4 RHOB RNFT2 RPL17-C18orf32 RPL36A-HNRNPH2 S100A1 SAP25 SDC4 SEMA6A SEPTIN1 SERF1B SERPINA3 SH2B2 SHANK3 SHLD1 SLC2A3 SLC4A3 SLC6A7 SMIM10L2A SNAI3 SNX22 SOX6 SPATA25 SPATA31H1 SPIN2A SPNS2 ST20-MTHFS STARD9 STAT4 STBD1 SYNPO2 TAF4B TBC1D3K TCEA2 TCEAL9 TEX15 TFF3 TIGD3 TM4SF4 TMED7-TICAM2 TMEM120B TMEM151A TMEM232 TMEM52 TOMM6 TRPM6 TUBA4B UGT1A8 UPK3BL1 VPS37D ZFP69B ZNF223 ZNF284 ZNF320 ZNF350 ZNF501 ZNF562 ZNF597 ZNF70 ZNF708 ZNF724 ZNF772 ZNF837 ZSCAN16 ZSCAN30

Column: mmc2.xls-AsPC-NC_vs_AsPC-Si_DEG_final_xl-Symbol
Caption: Multimedia component 2
Genes (227): ACE ACSBG1 ADAMTS6 AKR7L ALG11 ALPK3 AMIGO3 AMT ANG APLP1 APOBEC3G ARHGAP11B ARHGEF18 ARPC4-TTLL3 ARTN ATF3 ATP1A3 ATP6V1C2 ATP6V1E2 ATXN7 B3GALT9 B3GAT2 BATF BCL2 BCL2L2-PABPN1 BEST1 BEST3 BIVM BIVM-ERCC5 C1QTNF5 CACNA1A CACNA2D2 CASP7 CASS4 CATSPER1 CCDC74A CCNB3 CDK18 CELF2 CNGA1 CORO2B CTXN1 DEGS2 DIABLO DOCK3 DYRK4 ECM2 EFEMP2 ENO2 ERCC5 ESPNL F8A3 FAM227B FAM241B FAM47E-STBD1 FAM53A FBXL22 FKRP FOXA3 FOXD2 FTCDNL1 GAB3 GAL3ST4 GASK1A GGACT GIPR GNRH1 GPR146 GPR176 GVQW3 H3C6 HIC1 HNF4G HOXA9 HOXB9 HOXC12 HOXC6 HSH2D HSPE1-MOB4 HTD2 HYPK IER5L IFFO1 IFI30 IFITM10 IFT56 IL11RA IL1RAPL2 ILDR2 INTU ISY1-RAB43 JCAD KANK1 KCNIP2 KLF2 KLHDC1 KLK5 KLRC3 KLRK1 KMO KPTN KRT20 LAT LIMD2 LIMS3 LPAR1 LZTFL1 MAP3K9 MB MBNL3 MDH1B MFAP2 MFRP MICOS10-NBL1 MINAR1 MMP1 MPND MPP7 MSS51 NBPF14 NDUFAF8 NEBL NEIL1 NICOL1 NPHP3 NPIPA2 NPIPB12 NUAK2 NXPH4 PADI3 PCDHGA10 PCDHGA11 PCDHGA12 PCDHGA7 PCDHGB3 PCDHGB7 PCDHGC5 PCNX2 PDE3A PELI2 PEX39 PHOSPHO2 PIK3R2 PIWIL1 PLEKHF1 PLK5 PODXL PRAF2 PRKRA PRR22 PTGDR2 PTP4A1 RAB38 RAB6B RAG1 RAMACL RBP4 RDM1 REEP6 RFLNA RGL1 RGL4 RGPD4 RHOB RNFT2 RPL17-C18orf32 RPL36A-HNRNPH2 S100A1 SAP25 SDC4 SEMA6A SERF1B SERPINA3 SH2B2 SHANK3 SHLD1 SLC2A3 SLC4A3 SLC6A7 SMIM10L2A SNAI3 SNX22 SOX6 SPATA25 SPATA31H1 SPIN2A SPNS2 ST20-MTHFS STARD9 STAT4 STBD1 SYNPO2 TAF4B TBC1D3K TCEA2 TCEAL9 TEX15 TFF3 TIGD3 TM4SF4 TMED7-TICAM2 TMEM120B TMEM151A TMEM232 TMEM52 TOMM6 TRPM6 TUBA4B UGT1A3 UGT1A8 UPK3BL1 VPS37D ZFP69B ZNF223 ZNF284 ZNF320 ZNF350 ZNF501 ZNF562 ZNF597 ZNF70 ZNF708 ZNF724 ZNF772 ZNF837 ZSCAN16 ZSCAN30

Column: mmc4.docx-0-Gene_
Caption: Multimedia component 4
Genes (18): ARHGAP11B ATP1A3 ATXN7 GNRH1 HIC1 HTD2 MICOS10-NBL1 MMP1 PCDHGA10 PCDHGB7 PRAF2 RAB6B RGL4 RNFT2 TCEA2 TCEAL9 TOMM6 ZNF350
